Paper: PMC4145684
Source: Rummagene, which extracts columns of genes from supplementary tables. Genes are given as human symbols even where the study used another organism, and not in the table's order.

Column: mbo004141944st3.docx-0-Gene_symbol
Caption: Top five fold changes of genes up- or downregulated in organoids in response to butyrate, along with their function as analyzed by IPA. Only significantly affected genes are indicated (P = 0.01)  Table S3, DOCX file, 0.1 MB
Genes (7): C22orf23 CRIP2 IHH IKBIP ISX MMP14 SCMH1
